Paper: PMC8548527 (part 2 of 2)
Source: Rummagene, which extracts columns of genes from supplementary tables. Genes are given as human symbols even where the study used another organism, and not in the table's order.

Column: 41598_2021_559_MOESM2_ESM.xlsx-Table_S6-Unnamed_373
Caption: without uracil-DNA glycosylase treatment was consistent with the age of the sample8 (Supplementary Table **S1**)  Supplementary Tables
Genes (686): AP1B1, UTP20, ZIC4, RUNX3, DNAH9, HTR3E, NCEH1, SIX3, HID1, MYEOV, GMCL1, AMY2B, NCAPH2, SYNM, DNAH10, EFHC1, CHRNA3, TTF2, MCL1, ENPP3, DLL1, H4C11, ZNF684, GNAT1, LILRA1, ZBTB45, HRCT1, DENND4B, NUMBL, NDUFS8, NDUFS7, ARL6IP6, GPRIN3, RETREG2, ATP10A, SLC25A5, ZFP92, HLA-DRB5, ZNF98, NUDT16L1, ZRANB3, EML6, LILRB1, EHD1, GHSR, C16orf86, ZNG1E, TDRD6, MAPK3, RGS9, BOP1, SFI1, GJA4, ABCA2, SFN, HELB, UBQLNL, SLCO1A2, ZNF492, FRAT2, ZFR2, TRIP12, ZNF319, DCHS2, ANKRD6, SPDEF, SPTBN5, MAST2, PAK6, MOBP, PRPF8, ANO9, AFDN, TUBB6, CHIC1, TCF7, CERS5, CYP2A6, BTBD9, UBN1, HLA-DRB1, FKBP15, ARSD, ITPRID1, RREB1, SLCO5A1, H4C2, TMPRSS6, ACTC1, PPP2R2C, MOXD1, SAP30, HOOK3, PEX2, SH3RF2, UTP11, RPS5, ARHGAP9, MAG, P3H4, CD164L2, PAXX, ADGRV1, ATP2B3, DENND6B, TXNRD2, CHDH, ZNF337, ZSCAN1, ATP8A2, SH3RF3, AHCY, RAPGEFL1, LILRA2, CLCN1, CCNQ, NUDT1, FUCA2, MEGF6, OR2M2, ZNF518B, GRIN1, CHD4, PRMT1, KIAA0408, TIMCC, ETFB, NEB, RGS19, NLRP8, ZNG1F, EEF1A2, TMED9, ADGRG5, C1QBP, NADK, CACTIN, NRXN3, KRABD3, TNKS, CNGA2, COPZ2, GABRQ, CSPG4, SPSB4, VCP, PKD1, RAD52, DYNC1H1, PFKP, AP3D1, PPP2R3B, RPS16, P3H3, AR, SNX20, ZNF696, PDZD4, GP5, ZNF341, HRNR, LILRB2, PGS1, SRGAP3, WDR44, LIMCH1, CARD18, CEP120, NDUFA11, SSH1, HCRT, CACNA1G, NUCLEOLIN, ZSCAN5B, TDG, SKI, CPVL, H3C1, IGDCC3, CYP2A13, ZSCAN31, GABRE, CARS1, C19orf44, MYH14, FLT1, CLIC2, NCOR2, MTCH2, JPH3, LILRA4, TUBGCP3, RPS6KL1, NPEPPS, SLC5A9, HDAC6, RBMX, PLP2, HECTD2, MCM8, ZNF83, CACNA1H, ALG8, EEA1, TAF6, GXYLT1, NDST4, FGFR4, GPR158, ATP1A3, MYH11, FAT2, PCGF2, AFAP1L2, FOXO4, HDGFL2, IQGAP1, HOXA3, CDC27, H4C7, WIPF1, FBP1, SIM2, SPATA2, SPPL3, GNAI2, PPHLN1, DMRT3, PITRM1, CTBS, IDH2, HSPA5, MAT1A, ZDHHC1, ACTN2, ZNF845, SLC25A11, ALS2CL, FCRLA, LAIR1, PROSER3, EXTL2, CKB, CA14, SPHK2, SYNE2, CD83, TAS2R42, PGK1, PRAMEF10, SLC6A11, PLIN5, FRMD4B, ZNF99, ALPK3, CDK5, PCDHB1, ZNF594, RNF220, RPS6KA5, SH2D4B, TTC29, IQCN, H2AC12, TNXB, ZNF282, NTN3, DPP3, USP28, TBX2, TM6SF2, CAMK2B, SPTAN1, PIK3C2B, LILRB3, CDS1, KIR2DL1, AIFM3, LRRC15, RFX2, SRCAP, NKX3-1, CCT7, MACROD1, MDN1, ADCK5, GNLY, CALML3, EVX1, MROH6, CRYGD, DDX39A, FUCA1, MYH3, HSPBAP1, TSPAN10, A4GNT, ALG1, ACCS, EXOC3L1, AP1M1, PGD, SLC26A11, TENM2, ISYNA1, RXRA, DOP1B, ORAI1, MAP10, OR52J3, PAICS, LIMS2, ZNF560, CNOT12, MTTP, CHD3, RHOT2, KIF20A, HLCS, H3C10, H2AC21, YJU2, FAM3A, ARF5, IRF2BP2, KIAA1217, SOD2, GSTT2, CAD, RENBP, GPR162, MUC6, REXO1, ATP8B3, REL, LIPG, DNAH7, MAPK12, PRKAR1B, PACSIN2, SERPINE3, PSMB3, TYW1B, AVPR2, RHBG, TTC39B, SLITRK4, DNLZ, TRPM8, NEFH, TTN, CELSR2, SLC16A3, ATP13A1, MYO5A, ENGASE, ANKS1A, MYPN, CORO2A, PIP4P2, CLTCL1, CEBPD, MR1, PRSS55, MYH9, OPRPN, PRB3, ABI1, PRMT2IP, EEF2, ZNF34, JPH4, ZNF683, DNAH3, PITPNM2, ZNF841, YWHAG, ARNT, SHCBP1, KRT76, SLC8A3, DHFR2, ADCY5, PLXNA2, ZSCAN18, MANEAL, PANK1, RSAD1, KIF21B, HTT, AGRP, RBBP6, HOXC10, KIR2DL4, SPANXC, HLA-DQB2, ITPKC, USP2, UNC13A, CTU2, WASHC2A, ABCA3, CEP250, ITGB4, CYP2A7, ZFYVE19, H2BC15, TDRD9, HCFC1, ABCB9, PXDNL, SMAD3, GEMIN8, TUBA4A, ACAN, FRMPD3, BRD1, PSD3, CH25H, YWHAQ, RAP2B, SHH, U2AF2, GPR3, PAN2, ATP6V0D1, ACTB, GALC, DNAJA4, LAMA1, NUP160, CEACAM6, FAM8A1, KIF17, GDI2, LENG9, PCMTD1, NOTCH4, ARID5A, FMNL3, WDR41, CAPN11, HDLBP, ACTBL2, EHD4, PEAR1, DIP2B, SFSWAP, GOLGA4, GLA, ERP44, RASGRP4, ZNF280C, WNK2, SLC12A7, IFI44, RPH3AL, HERC2, NONO, PLIN4, ACACA, HMGB3, ANXA4, ZNF497, FBXO8, TOP3B, ALDH1L1, IRF2BPL, STRADA, PRAMEF19, ZNF746, ZNF470, GOLGA3, PDE4A, MSLN, XPOT, POLD1, KRTAP9-4, AHCTF1, STAB2, KIR3DL3, PLEC, KRT77, EME2, GALR1, PDIA6, MLPH, COQ8A, POLQ, P2RY8, HLA-DQA2, MAPK15, CYP39A1, GLI2, USP19, CABLES1, ADHFE1, POC1B, ABCA13, CHD5, ACTG1, PPFIA4, SALL3, RPAP3, MEN1, SLC25A1, STXBP5L, ASB1, MRPS5, PALM, ARHGAP4, NPAT, GPLD1, ZSWIM2, PIP5K1C, MAGED1, ESCO1, OFD1, AKT1, RPS11, G6PD, CBLL2, UGT2B10, PLEKHO2, HS3ST5, NDC1, CEP170B, GP1BB, AKAP6, IGFL3, MYO9B, FHIP2B, SMARCA4, TRPC7, ATCAY, HLA-A, ARK2N, GFI1B, PDZK1IP1, FBXW7, SF3B5, WNK4, ZNF559, GCG, PHACTR2, PC, GPATCH8, DRD4, GSN, PABPC4, CTSZ, AMOTL1, OR51B5, MGAT5B, ATXN2, ABCC1, NUP107, IL18RAP, BCL11B, NUP205, RO60, IL36RN, TAF7L, P4HB, MYOM2, CES2, ARID5B, MYL12B, FLII, KDM2B, MRC1, CLUH, FRMPD2, SLF2, DCTN4, SCUBE1, RTL1, SORCS1, DPP7, ART1, PCSK2, ZNF717, OR10G2, HLA-C, MCCC2, HAGH, MEX3C, EP400, DNAJC3, TSSC4, HSDL1, NIPA1, ARHGAP21, MYO1C, GNB2, LILRA6, RASA3, MIER2, PTPRS, NLGN3, PMFBP1, TBP, POLR2A, IGSF22, ENOSF1, CHD6, TSKU, CTTNBP2, ZNF304, PTPRJ, NFIC, VARS1, PRSS12, DRC11, EGFL7, ZAN, MYH7, PPP1CA, CACNA1B, MAGEB6, AGO2, SUPT5H, PGGHG, KIF4A, C14orf93, EHBP1, DYNLL2, CAND1, HLA-DPB1, RANBP10, RNF115, CD2, CBFA2T2, GPAA1, KLF14, KAT8, SLC6A2, GPD1, SUN1, CYP4F3, TBC1D10B, FZR1, DPEP3, SLC9A8, KCNQ4, OR5B3, ENO3, GCFC2, NOM1, MEX3A, GGA1, UPF1, D2HGDH, CIMAP2, H2BC21, MAP1B, ERGIC1, IGF2R, APOL4, XKR3, ATP6V0A1, ACTL9, NAP1L2, ATP5F1A, PRSS1, KLHDC4, SIK3, GNB1, SLC4A7, ATP2A3, POLN, MUC2, TMTC4, PIK3R4, BCKDHA, B3GNT3, HDX, MAP3K10, VPREB1, EDN1, RAB3A, FHOD3, GAGE10, OR6T1, PARD6A, RGS22

Column: 41598_2021_559_MOESM2_ESM.xlsx-Table_S6-Unnamed_374
Caption: without uracil-DNA glycosylase treatment was consistent with the age of the sample8 (Supplementary Table **S1**)  Supplementary Tables
Genes (659): FOXO4, NCAPH2, ACTB, EME2, USP19, HOOK3, MAP10, SFN, EFHC1, PXDNL, TSPAN10, TUBB6, ATP13A1, NLRP8, MROH6, KIAA0408, CLCN1, ZIC4, VPREB1, RGS9, H2BC21, ARL6IP6, DPEP3, KIR2DL1, ATP8B3, P3H4, HDLBP, TBC1D10B, ADGRG5, HAGH, UPF1, NDUFA11, GNLY, ZFR2, AP3D1, PMFBP1, ADCK5, OFD1, CPVL, SLF2, HOXA3, RPS11, SPATA2, CES2, SUPT5H, NTN3, ETFB, RETREG2, DNLZ, ANKS1A, HDX, ACTG1, ATXN2, ZNF518B, RENBP, FCRLA, CHIC1, H2AC21, CAND1, RAD52, ENO3, ARID5B, ITGB4, ZBTB45, VARS1, GNAT1, NCOR2, SLC26A11, ERP44, OR52J3, CABLES1, TMPRSS6, RPS16, MYH7, NADK, CDS1, PIP4P2, OR2M2, PFKP, SPANXC, CELSR2, PPHLN1, ZFYVE19, KDM2B, EXTL2, SHCBP1, ZNF594, YWHAQ, DENND6B, UBN1, SNX20, B3GNT3, PGGHG, MAPK12, UBQLNL, ZNG1E, MR1, PCDHB1, SH3RF2, DPP3, NUCLEOLIN, NUDT1, USP28, WNK2, MIER2, GNB1, HID1, RXRA, ATCAY, NUMBL, EHD4, MUC2, ANO9, POC1B, EXOC3L1, SYNE2, PARD6A, P3H3, BCKDHA, GRIN1, PAN2, HTT, ANKRD6, ATP5F1A, CYP39A1, TRPC7, SH2D4B, NOM1, CARS1, FRAT2, GLA, ZNF559, RPS5, PDE4A, PRAMEF19, KAT8, PDIA6, CA14, EML6, GSN, CTU2, RASA3, IL18RAP, ZNF696, CCT7, ADGRV1, ACAN, CYP2A6, HCRT, HLA-DPB1, HDGFL2, NFIC, SSH1, GAGE10, HLA-C, ATP8A2, RPS6KL1, MAGEB6, PKD1, REL, ZNF560, PACSIN2, HOXC10, SCUBE1, GEMIN8, SPHK2, ACTN2, DMRT3, CLTCL1, DCTN4, AP1M1, CERS5, SPSB4, CKB, IFI44, FRMPD2, CHD6, CEP120, HCFC1, NUP107, EEA1, MACROD1, SLC6A11, BCL11B, RANBP10, SLCO5A1, CHDH, CLIC2, ZNF717, OR10G2, HSDL1, LAIR1, SLC6A2, RNF220, FZR1, XKR3, CORO2A, CD2, CD83, ESCO1, HLA-DRB1, ADHFE1, CIMAP2, MRPS5, NDC1, APOL4, TRPM8, CDC27, TRIP12, SYNM, POLN, SLC25A1, PCSK2, PRMT2IP, DDX39A, RGS22, CARD18, PDZD4, ANXA4, CNOT12, NUP205, GPR3, MAGED1, SIM2, GDI2, HRCT1, RAPGEFL1, MAP1B, CEP250, MYEOV, MYOM2, ZNF280C, CYP2A13, PGK1, RBBP6, GABRE, MYL12B, RREB1, KCNQ4, CTSZ, AFAP1L2, TAF7L, ZNF98, ITPRID1, ABCB9, GPATCH8, PLP2, FKBP15, RSAD1, FBXO8, CRYGD, MAPK15, CTBS, PPP1CA, CH25H, CHRNA3, RGS19, PLXNA2, TNKS, AR, CAMK2B, HS3ST5, PIP5K1C, CD164L2, SF3B5, D2HGDH, ZNF746, ATP6V0D1, GFI1B, TTC29, JPH4, KIF4A, MYH14, C16orf86, ATP2A3, SHH, MYO9B, GP5, HTR3E, TMED9, HLA-DQA2, PITRM1, H2BC15, POLD1, CACNA1H, ABCA3, DNAH3, PRKAR1B, MAST2, FLT1, P2RY8, DOP1B, SLC25A11, CYP4F3, NCEH1, ZSCAN1, SFSWAP, FAM8A1, ZSCAN5B, ZDHHC1, ZNF337, HDAC6, HLA-DRB5, MAPK3, KRABD3, DLL1, SFI1, DNAJC3, ZNF497, AGO2, PTPRS, WDR44, LIMS2, PRSS55, CYP2A7, CTTNBP2, ARSD, POLR2A, MANEAL, SORCS1, MEX3C, RAB3A, ACTBL2, MTCH2, RBMX, PEAR1, CBFA2T2, RASGRP4, LAMA1, DIP2B, RTL1, CEP170B, PALM, RFX2, PRSS1, JPH3, PIK3C2B, ACTC1, DRC11, IGF2R, NAP1L2, EDN1, COQ8A, EP400, ZNF845, CAD, SAP30, GGA1, NUP160, IQCN, ZNF304, KLHDC4, U2AF2, HLA-DQB2, RAP2B, ALDH1L1, PAXX, MYH9, FLII, TUBA4A, ERGIC1, PC, VCP, HSPBAP1, SPTAN1, SPTBN5, HELB, CEACAM6, MYH11, LIMCH1, LILRA1, ASB1, GCFC2, PRAMEF10, TUBGCP3, CBLL2, TMTC4, HMGB3, PRMT1, UTP11, CNGA2, GSTT2, PITPNM2, MUC6, UTP20, ZSCAN18, PPP2R2C, SLC16A3, AHCY, GNB2, IRF2BP2, RUNX3, MEGF6, GJA4, SIK3, SIX3, AKAP6, SMAD3, TDG, SH3RF3, GMCL1, ABI1, SLC12A7, MDN1, P4HB, ATP1A3, TAS2R42, RO60, IL36RN, FUCA2, SLC4A7, CDK5, MYO5A, ZNF841, AMY2B, KIF20A, KRT76, FBXW7, RPS6KA5, PLEC, PABPC4, MEN1, TXNRD2, GHSR, GPLD1, EVX1, ABCA2, WNK4, XPOT, DNAJA4, FRMPD3, MCM8, PLIN5, MAT1A, STAB2, RHOT2, LRRC15, MYO1C, LILRA4, KRT77, AIFM3, SLITRK4, SPPL3, AKT1, CHD5, PLIN4, AHCTF1, C1QBP, DNAH9, TTN, GOLGA3, PAICS, GPAA1, ZNF341, CHD3, NUDT16L1, NPAT, USP2, PEX2, EEF2, FUCA1, RPAP3, EGFL7, SLC5A9, PLEKHO2, LILRB3, SMARCA4, MOBP, CAPN11, HECTD2, FBP1, GALC, FAM3A, ABCA13, ABCC1, LILRA2, ZSCAN31, CACNA1G, FGFR4, GLI2, TSKU, C19orf44, A4GNT, KIF17, TDRD9, DPP7, CACTIN, MYH3, ARF5, HERC2, ISYNA1, DRD4, PROSER3, ALS2CL, AP1B1, TNXB, HLA-A, TSSC4, NIPA1, TTF2, SALL3, GOLGA4, IRF2BPL, PDZK1IP1, STXBP5L, ZAN, MCCC2, SERPINE3, SRCAP, GPRIN3, EEF1A2, BTBD9, PIK3R4, NRXN3, GP1BB, NONO, ZSWIM2, AVPR2, ZNF34, DENND4B, EHD1, DNAH7, GXYLT1, MEX3A, ATP6V0A1, UNC13A, FHOD3, DYNC1H1, ARID5A, DHFR2, ZNF319, STRADA, NLGN3, CSPG4, PGS1, RPH3AL, FMNL3, IGFL3, NEFH, HRNR, GALR1, NDUFS8, PHACTR2, KIF21B, PTPRJ, ALG1, ZNF99, SPDEF, G6PD, NDST4, PPFIA4, LILRA6, AMOTL1, MSLN, DNAH10, IGDCC3, ZNF83, ZNF683, KIAA1217, ENOSF1, EHBP1, PRPF8, ENPP3, PCMTD1, ALG8, ATP2B3, TENM2, HLCS, CEBPD, ZFP92, ZRANB3, MAG, ZNF282, KIR3DL3, ZNF684, PGD, MCL1, PRSS12, ATP10A, ITPKC, TAF6, TCF7, FAT2, NPEPPS, RHBG, UGT2B10, ZNF470, ARHGAP9, TM6SF2, PANK1, ACCS, OR5B3, FHIP2B, GCG, ZNF492, CHD4, TBP, MTTP, ENGASE, IQGAP1, KRTAP9-4, ART1, TIMCC, WDR41, PSD3, TDRD6, LILRB2, CACNA1B, CALML3, SLC9A8, ARNT, NOTCH4, TOP3B, PRB3, H4C11, GNAI2, LIPG, MOXD1, HSPA5, ALPK3, MYPN, DCHS2, GPR158, REXO1, TTC39B, AFDN, NKX3-1, AGRP, PPP2R3B, NDUFS7, WIPF1, POLQ, ADCY5, IGSF22, OPRPN, YWHAG, TBX2, FRMD4B, NEB, CLUH, SLCO1A2, COPZ2, ARHGAP4, GPD1, IDH2, SRGAP3, SLC25A5, MLPH, MAP3K10, ARK2N, BRD1, ARHGAP21, SUN1, MGAT5B, SKI, C14orf93, YJU2, SLC8A3, OR6T1

Column: 41598_2021_559_MOESM2_ESM.xlsx-Table_S6-Unnamed_439
Caption: without uracil-DNA glycosylase treatment was consistent with the age of the sample8 (Supplementary Table **S1**)  Supplementary Tables
Genes (25): SLCO5A1, HLA-C, TRPC7, CLTCL1, GEMIN8, MAPK15, GSN, SFI1, TTC39B, ATP10A, CA14, RFX2, CORO2A, ENPP3, JPH3, G6PD, PHACTR2, DLL1, EFHC1, CABLES1, BTBD9, RUNX3, CELSR2, GALC, PYCR2

Column: 41598_2021_559_MOESM2_ESM.xlsx-Table_S6-Unnamed_443
Caption: without uracil-DNA glycosylase treatment was consistent with the age of the sample8 (Supplementary Table **S1**)  Supplementary Tables
Genes (24): ENPP3, PHACTR2, G6PD, EFHC1, SFI1, CELSR2, GSN, ATP10A, BTBD9, HLA-C, GEMIN8, TTC39B, RUNX3, CORO2A, SLCO5A1, RFX2, TRPC7, CLTCL1, DLL1, GALC, MAPK15, CA14, CABLES1, JPH3

Column: 41598_2021_559_MOESM2_ESM.xlsx-Table_S6-Unnamed_471
Caption: without uracil-DNA glycosylase treatment was consistent with the age of the sample8 (Supplementary Table **S1**)  Supplementary Tables
Genes (751): OR6T1, FHOD3, H2AC21, MROH6, GNLY, SIX3, CELSR2, HSDL1, KCNJ18, RHOT2, DPP7, HECTD2, PDE4A, TTF2, WNK4, OR5B3, CDC27, BCL11B, KIF21B, TMPRSS6, ABCA2, KIAA1217, NUDT16L1, LILRA2, RBBP6, CLCN1, ZNF492, YJU2, OFD1, SVOP, PRSS1, MAST2, POLN, ABI1, DPEP3, ATP6V0D1, CLTCL1, ZNF683, TRIP12, ADHFE1, SLC25A11, H2AC12, OR10G2, GJA4, DCHS2, RAP2B, ZNF280C, HID1, ACAN, NPEPPS, LRRC15, PARD6A, PITRM1, DENND4B, MAP10, SPANXC, KLHDC4, JPH4, RPS16, SPTAN1, NUP160, NADK, FOXD4L4, SFSWAP, KIF20A, TRPM8, KCNQ4, LYPD8, ARNT, EEF2, RPS11, FOXO4, GALR1, ASB1, KIF4A, AVPR2, MAPK15, ACTG1, SOD2, C19orf44, GALC, PDE4DIP, CHD4, HMGB3, NLRP8, ERP44, MUC12, MAT1A, CACNA1H, MYH9, NIPA2, ZNF560, AJM1, AP1M1, ADCK5, TMTC4, SALL3, PRMT2IP, ZSCAN1, FLT1, A4GNT, ZNF282, PSD3, CHIC1, YWHAG, MYL12B, MAPK12, CYP4F3, HLA-DQB2, SPSB4, ACCS, SLCO5A1, CBFA2T2, ZNF594, PCDHGC5, CACTIN, EXOC3L1, HAGH, CYP2A7, SF3B5, CLIC2, PPHLN1, ZSWIM2, NBPF15, RNF113B, KRABD3, PLIN5, AHCY, ATP2A3, ZSCAN31, NFIC, CSPG4, TEX13A, DRC11, SHCBP1, NEB, PITPNM2, ZAN, HDAC6, LILRB2, OR2M2, FCRLA, MYH14, POLD1, DNAH10, FAM8A1, AFDN, H2BC21, HLA-DQA2, EDN1, FEV, CNGA2, TUBGCP3, ZNF696, TTC39B, AR, BCKDHA, SHH, ERGIC1, CEP120, GOLGA3, RFX2, CYP2A6, EFHC1, PACSIN2, TTN, ARF3, BOP1, ACTC1, NUP107, USP19, GPR158, ATP13A1, ATP10A, ENOSF1, CHD5, MAPK3, PXDNL, KRT77, RXRA, SMAD3, ATP2B3, TM6SF2, GAGE10, CEP170B, TBP, CCT7, IGF2R, H4C11, GRIN1, RBMX, ACTL9, SEC22B, ATP5F1A, ZNF341, UBN1, XPOT, CBLL2, PCDHGA5, GLA, HLA-C, ARHGAP40, WIPF1, MDN1, PRAMEF19, AP1B1, MACROD1, KDM2B, IRF2BP2, IQCN, PAICS, C1QBP, TOP3B, ZNF337, TBC1D10B, SLC12A7, FRAT2, SLC25A1, TSKU, GFI1B, LILRA4, CNTNAP3B, SH3RF3, NDUFA11, CRYGD, PSMB3, IGDCC3, ANKRD36B, TBX2, ZNF841, NOM1, UGT2B10, P3H3, ATP6V0A1, REXO1, H3C1, ARL6IP6, FHIP2B, PGGHG, MANEAL, FOXE1, NAP1L2, PRSS2, CABLES1, VCP, PPP2R3B, SMARCA4, LILRB3, SIK3, POLQ, ATP1A3, SRGAP3, DIP2B, PLXNA2, NONO, SH2D4B, SFI1, SLC6A2, ZFP92, ANO9, TDRD9, FRG2C, H4C2, SLC4A7, ARID5A, CEBPD, GPD1, TAS2R42, RGS19, CAPN11, MCCC2, ZNF684, TAF7L, GOLGA6L9, SH3RF2, DCTN4, GABRE, MEX3D, ARHGAP4, CERS5, IFI44, GEMIN8, AP3D1, USP2, ACTN3, ABCA3, ZNF304, FOXG1, RTL1, MAGED1, ZNF470, GNB2, LAIR1, CCNQ, PGD, MYH11, PRDM13, AFAP1L2, ITGB4, DNAH3, HDGFL2, KIAA0408, AGRP, MUC19, SLC6A11, SPHK2, IRF2BPL, PTPRJ, ZNF746, KIAA1671, GPRIN2, GP1BB, MYO9B, CD2, HCFC1, IDH2, CALML3, HSPBAP1, ZNF845, POTEF, ANKRD6, MLPH, PIK3C2B, EGFL7, GPAA1, DNAH9, ALDH1L1, ATP8A2, RNF220, CACNA1B, PYCR2, KRT76, HOXC10, GLI2, SPATA31A6, RENBP, ZNF319, XKR3, NDC1, IL36RN, PPP1CA, PRAMEF10, COQ8A, TAF6, LILRA6, ZSCAN5B, NEFH, GNAT1, ARSD, ZIC4, PC, RPS6KL1, NUP205, LILRB1, HLA-DRB1, NKX3-1, RGS22, SUPT5H, GTF2IRD2, MIER2, MYEOV, CHDH, KAT8, PRPF8, CAD, ABCA13, PALM, ACACA, FRMPD2, SPMAP2L, PIP4P2, NUMBL, PCDHAC1, FAM3A, TMEM236, FMNL3, COPZ2, STRADA, HSPA5, FBXO8, AKT1, OR51B5, PAN2, HDX, PLP2, WNK2, ACTN2, ATP8B3, MYH3, RPAP3, ZFR2, RETREG2, GCG, RPS5, PHACTR2, SLC8A3, ZNF718, IGSF22, SMIM2, MAP3K10, C16orf86, HOXA3, ZNF84, GP5, CHD3, PIP5K1C, SYNM, TYW1B, GTPBP6, DNLZ, NRXN3, SFN, CES2, HLA-DPB1, ZNF26, STON1-GTF2A1L, POLR2A, C14orf93, PRSS12, HOXA9, PLEKHO2, CHD6, GPRIN3, PTPRS, HRCT1, OR4C46, BTBD6, CARD18, MYO1C, RREB1, HTR3E, GSN, CTBS, WDR41, FBRSL1, LENG9, PFKP, MUC16, NDUFS7, CNOT12, JPH3, KLF14, ENGASE, NTN3, PPFIA4, CACNA1G, DACT3, LXN, AIFM3, EEA1, ADCY5, ALS2CL, MYH7, RASA3, RBMXL1, NOTCH4, ATCAY, FOXA2, EEF1A2, GPR162, UPF1, AHCTF1, DLL1, RUNX3, G6PD, PABPC4, STXBP5L, OR52J3, DNAH17, HLCS, GGA1, TRPC7, CH25H, FLII, IQGAP1, ABCC1, SKIDA1, CIMAP2, BTBD9, DENND6B, ZSCAN18, NUCLEOLIN, SPATA2, GPLD1, STAB2, MUC6, REL, MUC4, TUBB6, LIMCH1, ETFB, DHFR2, ARHGAP21, SYNE2, OPRPN, CDK5, NBPF8, GNB1, EME2, AKAP6, CCDC187, H3C10, SNX20, FBXW7, KIF17, NCOR2, CAND1, GOLGA4, MUC2, KLC1, SPDEF, VARS1, PCDHB1, PMFBP1, TENM2, RP1L1, CDS1, SPATA31A1, ARID5B, ZNF83, CEACAM6, POC1B, NDUFS8, TUBA4A, KIR3DL3, DNAJA4, MOBP, TNXB, ABCB9, PKD1, GXYLT1, MAG, DPP3, PPP2R2C, ZNF717, FCGBP, NCAPH2, ENPP3, EHBP1, SLITRK4, UTP11, TTC29, ESCO1, HCRT, HS3ST5, SAP30, ADGRV1, SRCAP, CORO2A, PRMT1, CARS1, SCUBE1, ECM2, CTSZ, PANK1, DRD4, UNC13A, PEX2, CD164L2, HOOK3, EHD4, POU3F1, ZNF34, AGO2, SERPINE3, ALG1, LAMA1, REXO5, TDG, FRMPD3, MSLN, H4C7, SPPL3, MEX3C, GCFC2, HELB, REXO4, PLIN4, HTT, ZNF559, UTP20, MEN1, CRLF2, PEAR1, MTTP, WDR44, CHRNA3, PROSER3, NLGN3, CYP2A13, RASGRP4, ALG8, WASHC2C, EP400, ADGRG5, NUDT1, RO60, PCDHGB5, HSPA2, ARMCX4, RSAD1, ACTB, SIM2, P4HB, YWHAQ, HLA-A, NPAT, P3H4, CEP250, MAGEB6, HRNR, PRSS55, MAP1B, SSH1, SLF2, BRD1, DNAH7, DYNLL2, ENO3, PRKAR1B, LIMS2, HLA-DRB5, KRTAP9-4, VPREB1, FAT2, RGS9, ZRANB3, B3GNT3, RBFOX3, EML6, ANKS1A, CLUH, DOP1B, EXTL2, ICAM5, DYNC1H1, FGFR4, PCSK2, PIK3R4, TSSC4, PCGF2, ZFYVE19, ZBTB45, TIMCC, ART1, PDZK1IP1, MEX3A, LILRA1, TDRD6, RAPGEFL1, MTCH2, SLC5A9, MRC1, TMED9, GPR3, GABRQ, FUCA1, MYPN, MYO5A, PAXX, ANXA4, CCDC175, ZDHHC1, CKB, RPS6KA5, SKI, SLCO1A2, ZNF497, RAB3A, CTU2, CAMK2B, MCM8, NDST4, PCMTD1, PDIA6, ALPK3, FUCA2, GHSR, ATXN2, GDI2, TXNRD2, H2BC15, PDZD4, D2HGDH, WASHC2A, APOL4, ZNF98, FBP1, USP28, GNAI2, ZNG1F, ZNF518B, U2AF2, MRPS5, P2RY8, SORCS1, UBQLNL, SUN1, SLC25A5, SLC16A3, NCEH1, TCF7, TNKS, PECAM1, MEGF6, ARK2N, IL18RAP, GMCL1, MGAT5B, ITPRID1, BTBD18, EHD1, PRAMEF20, GPATCH8, DNAJC3, MYOM2, HERC2, MR1, HDLBP, ANKRD35, SLC9A8, DMRT3, ITPKC, CYP39A1, PLEC, ZNF99, RAD52, PGK1, CPVL, AMOTL1, FZR1, RANBP10, RHBG, TSPAN10, ARHGAP9, ARF5, AMY2B, SLC26A11, CA14, FRMD4B, DDX39A, PRRT4, CD83, MCL1, CTTNBP2, ACTBL2, PCDHA5, LIPG, EVX1, FKBP15, MOXD1
